Paper: PMC6600647
Source: Rummagene, which extracts columns of genes from supplementary tables. Genes are given as human symbols even where the study used another organism, and not in the table's order.

Column: EMBJ-38-e100278.nxml--Composition
Caption: Weis et al, 2015; Warren, 2018. SBDS, a protein mutated in Shwachman–Diamond syndrome (Table **3**)  Inventory of genetic diseases caused by defects in ribosomal proteins or biogenesis factorsRPL5, RPL11, RPL27, RPL35A, RPS7, RPS10, RPS17, RPS19, RPS24, RPS26, RPS27, RPS28, GATA1, TSR2RPS14RPSARPS23TCOF1, POLR1C, POLR1DDHODHESCO2UTP14ADKC1, TERC, TERT, NOP10, NHP2, TINF2EMG1RMRPUTP4, NOL11SBDSRBM28BMS1SNORD118DNAJC21RPL10
Genes (27): UTP15 NOP14 WDR3 NOP2 UTP6 DDX21 RRP36 WDR36 UTP14A TEX10 CSNK2A1 NOP58 NOP56 UTP18 BMS1 WDR12 RRP7A DDX27 CSNK2B NOL11 IMP4 NOL6 MPHOSPH10 TBL3 NOC4L BOP1 WDR18

Column: EMBJ-38-e100278.nxml--Refs
Genes (10): RRP7A ILF2 PWP2 PES1 IMP3 EMG1 PELP1 NKRF RCL1 AATF

Column: EMBJ-38-e100278.nxml--Enzyme_human
Genes (7): BUD23 NAT10 NOP2 ZCCHC4 DIMT1 RRP8 NSUN5
